Paper: PMC12148940
Source: Rummagene, which extracts columns of genes from supplementary tables. Genes are given as human symbols even where the study used another organism, and not in the table's order.

Column: 41593_2025_1952_MOESM1_ESM.pdf-3-Unnamed_0
Genes (49): RBMX ACIN1 STAU2 HSPA8 G3BP2 SF3B4 FXR2 DDX5 G3BP1 EIF4A3 PUF60 SNRPD3 HNRNPK SNRPF EFTUD2 DHX15 FXR1 SNRNP200 EIF4G1 SF3B3 HNRNPA1 NCBP1 HNRNPM SNRPA PRPF19 STAU1 RBM25 U2AF2 PABPC5 RBM8A SNRPD1 FMR1 SNRPD2 PRPF8 ELAVL1 SF3B6 SNRPE NCBP2 PABPC1 PABPC4 HNRNPU SF3B2 CAPRIN1 HNRNPA3 SF3B1 U2AF1 DDX23 PPIL1 SNRNP70

Column: 41593_2025_1952_MOESM1_ESM.pdf-4-PCBP1
Genes (14): SRSF2 SRSF10 SRSF7 PTBP1 TRA2A SRSF1 SRSF9 TRA2B SRSF5 HNRNPH1 SRSF6 SRSF4 SRSF3 HNRNPF

Column: 41593_2025_1952_MOESM1_ESM.pdf-6-Unnamed_0
Genes (29): SDHA NDUFA10 COX6B1 CYCS COX4I1 COX5B NDUFS1 UQCRB MT-CO2 NDUFB9 NDUFV1 NDUFA5 ATP6V1A COX5A NDUFS5 UQCR10 UQCRQ COX7A2 COXFA4 MT-ATP6 SDHB NDUFA7 CYC1 COX6C UQCRC2 MT-ATP8 ATP6V1E1 UQCRC1 NDUFB10
